Source: Rummagene, which extracts columns of genes from supplementary tables. Genes are given as human symbols even where the study used another organism, and not in the table's order.

Genes (359): PIK3C3, CDKL3, CSNK1G3, CAMK2B, PIP4K2C, CDK13, SGK1, DCLK2, STK38L, HUNK, CDK11B, MAP3K11, MAP2K1, MAP3K9, CSNK2A1, FER, NEK10, INSR, MUSK, TBK1, SRPK1, DAPK3, TAOK3, DAPK1, PRKG2, MAP4K3, HASPIN, TNNI3K, ULK1, IRAK3, CAMK1D, MAP4K2, PRKCQ, MAST1, GSK3B, WEE2, NTRK3, EPHB6, PIK3CB, STK24, PAK3, KIT, TESK1, CSNK1G2, CLK1, ERBB3, MAP3K15, CDC42BPA, STK33, FGR, TXK, CSNK1E, CSNK1G1, MAPKAPK5, FLT3, CSNK2A2, MYO3A, IKBKE, PIM2, MAP3K5, PIM3, STK3, LYN, EPHB4, TNIK, DAPK2, MARK1, CILK1, HCK, WNK2, MAP4K5, MAPK8, CDK3, MYLK2, CAMK2A, EIF2AK1, MAPK15, NEK9, CAMK4, MKNK2, LCK, CDK16, MAPKAPK2, SIK3, RPS6KB1, SRC, TEC, RIOK1, MAP3K4, EPHB3, NEK4, MAK, CDK2, PIK3CD, KDR, TTK, FGFR1, BLK, FGFR3, ACVRL1, CIT, IGF1R, LIMK1, PKN1, FGFR2, ROCK1, NEK1, WEE1, MKNK1, AAK1, LATS2, CHUK, MAP3K19, DYRK2, PRKX, MYO3B, GSK3A, SBK1, NEK11, MARK2, TSSK3, CDK18, PRKG1, EPHA2, EPHB1, NEK2, RAF1, FRK, BRSK2, MAP2K3, GRK7, TYRO3, MAP3K6, CASK, GRK1, PLK4, CDK11A, CSK, WNK1, PAK2, PIK3C2B, TLK2, STK32B, LATS1, PTK2B, IRAK4, TNK2, MST1, CSF1R, ERN1, MAP2K7, ZAP70, PAK1, FLT1, PRKD1, OSR1, BMX, IKBKB, LTK, HIPK3, RIPK2, PTK2, MTOR, MAP2K2, GAK, HIPK1, PLK3, COQ8B, NEK6, SLK, MYLK, RET, INSRR, PRKCH, EGFR, VRK2, MAP3K1, DDR2, MAP3K10, MINK1, PRKD2, PIP5K1C, DYRK1B, AKT1, DYRK1A, CSNK1A1L, STK10, ANKK1, LRRK2, CLK4, PTK6, CSNK1D, NTRK2, ALK, DCLK1, TRPM6, PRKCI, EPHB2, MAPK3, STK25, PIKFYVE, NEK5, AXL, CDK8, ROS1, EPHA8, MATK, STK36, BRSK1, SRPK3, NUAK1, ACVR2B, COQ8A, STK17B, RIPK4, ERBB4, ITK, SIK2, TNK1, BRAF, STK26, PHKG2, AKT3, NEK7, MAP2K6, ACVR1, TGFBR2, MAP2K5, PIM1, GRK3, CSNK1A1, CDC42BPB, CHEK1, TAOK2, PAK6, BMP2K, CDK5, DCLK3, DMPK, BMPR2, STK39, NEK3, MAP4K1, NUAK2, STK35, STK17A, MELK, ULK3, CDKL2, SRPK2, TLK1, AURKC, PIK3C2G, ACVR1B, WNK4, PAK4, PAK5, BMPR1B, SGK3, GRK4, MAPK7, STK32A, STK32C, IRAK1, PRKD3, ERBB2, CAMK1, AKT2, GRK2, CDK7, WNK3, SRMS, BTK, MET, BMPR1A, CDK17, CDK15, CHEK2, EPHA5, MAP2K4, DDR1, FGFR4, EPHA1, FES, MAP3K20, CAMK2D, MERTK, PIK3CA, CDK14, PKN2, CLK2, NTRK1, CDKL1, AURKA, CDC42BPG, FYN, PIK3CG, CDK9, MST1R, EPHA7, PDPK1, NIM1K, MAP4K4, TIE1, BUB1, RIPK1, MARK4, MAPK1, CAMK1G, CDK4, MAPK9, SYK, PIP5K1A, MAP3K3, MARK3, LIMK2, CAMKK2, CLK3, EPHA3, PHKG1, NLK, HIPK2, MAP3K2, DSTYK, MAPK10, FLT4, AURKB, STK11, PLK2, EIF2AK2, MYLK4, PLK1, CAMKK1, TAOK1, ABL2, PRKCD, PDGFRB, TEK, CAMK2G, TGFBR1, RIOK2, TSSK1B, PRKCE, PKMYT1, EPHA4, ACVR2A, PI4KB, PDGFRA, SNRK, ULK2, PIP4K2B, RIOK3, ROCK2, SGK2, CDKL5, HIPK4, EPHA6, MAP3K13, STK16
Column: jm2c00751_si_001.csv--DiscoveRx_Gene_Symbol
Caption: jm2c00751_si_001.csv

Genes (389): CDK11A, BUB1, FES, ERBB4, NTRK1, TSSK3, CDK3, JAK1, MAP3K5, PHKG2, PDGFRA, GRK1, AXL, STK38, PIK3C2B, DDR1, HUNK, LIMK1, NEK10, PKN2, NEK11, TIE1, NTRK3, GRK7, CHUK, EPHA4, INSR, JAK2, ERBB3, HIPK2, HIPK4, MAP4K3, SRMS, MYO3B, ACVR1, ZAP70, PLK4, CDC42BPA, CSNK1E, WNK1, CSNK1A1L, HIPK3, LATS1, MAPK6, BMX, PRKG2, CLK2, STK36, MUSK, ROS1, IRAK3, EIF2AK4, CDK2, PRKCQ, OXSR1, MAP4K1, RET, TAOK2, NEK4, HIPK1, RIOK2, PTK6, CSF1R, IRAK4, MAPKAPK2, MAP2K1, NTRK2, ERN1, STK26, MAPK12, PLK1, PDGFRB, ANKK1, SRC, ACVR1B, CAMK1D, MAP3K7, EPHA7, MAP3K12, PKN1, DYRK1A, PRKCI, TGFBR2, ACVRL1, MAP2K6, IRAK1, CSNK2A1, MARK1, RPS6KA2, TNNI3K, PIP4K2C, PRKG1, PIK3CG, BRAF, CDKL5, DSTYK, RAF1, FGFR2, PIM1, STK24, STK11, YES1, PAK4, GAK, MAPK4, PIK3C2G, PDPK1, MAPK14, CDC42BPG, NEK3, PRKD3, PIK3C3, CDK16, BMPR1B, NEK6, RIPK4, TYK2, DAPK3, MAP3K9, ULK2, TAOK1, GSK3A, CLK3, CLK1, VRK2, PTK2, MELK, MAP3K10, PRKD1, NEK2, CDKL1, PAK5, PIK3CA, CDKL2, CHEK2, MAP3K4, DAPK2, EPHB1, DYRK1B, BRSK2, MYO3A, MINK1, DDR2, PRKCD, HASPIN, AKT2, RPS6KA5, FYN, LATS2, MERTK, MAP3K6, ABL2, TLK1, PRKCH, PLK3, MTOR, PI4KB, CAMKK1, GRK2, PIP5K1A, SRPK3, GSK3B, ROCK1, FGFR4, GRK4, CDK7, CSNK1D, TEK, STK16, STK17A, AURKB, EPHA8, EPHB3, CLK4, EPHA2, STK38L, CSNK2A2, MAPK15, LCK, MAP3K15, MAP4K4, TSSK1B, MAPK7, MAST1, DAPK1, PIM3, TRPM6, IKBKB, DCLK1, AKT1, CSNK1G2, MAK, FRK, CAMK1G, MAP3K13, FGFR3, SIK1, STK32A, ACVR2A, PRKX, LIMK2, HCK, STK32C, CAMKK2, TEC, NEK9, TNIK, EPHA6, CSNK1G3, CDK8, PRKACA, MARK2, PLK2, CAMK2B, PTK2B, MYLK3, NUAK2, CILK1, MAP2K2, TNK2, CDC42BPB, AURKA, SRPK1, STK4, CIT, MAP3K11, PAK3, EIF2AK2, STK39, TLK2, PIKFYVE, MAPK1, MAPK13, MATK, WEE2, CSNK1A1, CDK13, ALK, TYRO3, STK25, BMP2K, JAK3, SRPK2, CDK9, STK3, MARK4, IKBKE, COQ8B, AURKC, MAP4K2, CDK11B, FLT1, MAP2K7, SBK1, MAP2K3, NUAK1, WEE1, MKNK2, PIK3CB, WNK2, SGK1, MAP3K1, TNK1, ULK1, ULK3, MAPK9, WNK4, CAMK2G, CAMK2A, MAP4K5, MAP3K2, MAP2K4, MARK3, RPS6KB1, LTK, EPHB6, PAK1, NLK, FLT4, LYN, MYLK4, CDK19, RIOK3, TXK, LRRK2, TBK1, TAOK3, FLT3, FGR, MYLK, AAK1, STK33, DMPK, SIK2, MAP3K14, RIPK1, ROCK2, DYRK2, PRP4K, PHKG1, MAPK11, BMPR1A, BMPR2, RPS6KA1, FER, AKT3, PIP5K1C, IGF1R, EIF2AK1, SYK, PAK6, RPS6KA4, STK10, CAMK4, MAP3K3, CDK14, CDK18, WNK3, CDKL3, EPHB2, CDK4, CSNK1G1, CSK, MKNK1, PIP4K2B, RPS6KA3, CASK, EPHA3, MAPK3, TTK, EPHA5, STK35, ACVR2B, EPHB4, PRKAA1, MYLK2, MAPKAPK5, TGFBR1, SGK2, KDR, PRKACB, COQ8A, SLK, RIOK1, RPS6KA6, CHEK1, PIK3CD, NEK5, STK17B, TESK1, CDK5, KIT, SNRK, ERBB2, CAMK1, INSRR, MAP3K19, PRKAA2, STK32B, PIM2, PNCK, DCLK2, BRSK1, BTK, RIPK2, GRK3, NEK1, DCLK3, MST1R, SGK3, ITK, BLK, NEK7, CDK15, CDK17, FGFR1, MAP2K5, ABL1, PAK2, PRKCE, EGFR, MET, CAMK2D, PRKD2, MAPK8, MAPK10, MAP3K20, PKMYT1, EPHA1
Column: jm2c00751_si_001.csv--Entrez_Gene_Symbol
Caption: jm2c00751_si_001.csv

Paper: PMC9619402
